Gene lists read by software from the paper's tables and supplementary files (Rummagene). Names were converted to human gene symbols, whatever the organism studied; row order is not kept.

Genes (6): CD14, CD19, EPCAM, ITGAE, NCAM1, PTPRC
Column: BioProtoc-15-1-5157.nxml-Table_1-Marker

Paper: PMC11717717
